Paper: PMC2579299
Gene lists read by software from the paper's tables and supplementary files (Rummagene). Names were converted to human gene symbols, whatever the organism studied; row order is not kept.

Column: 1476-4598-7-80.nxml--Gene
Caption: Vectorette-PCR using a reverse primer (hpsgtf-R, Table **1**)  Primers for PCR and sequencing-HPS5HPSDA926692ACTBCD110063GTF2H1ANKRD36FAHD2BKIAA1641ZAP70
Genes (7): GTF2H1, HPS5, FAHD2B, ACTB, ANKRD36B, ANKRD36, ZAP70
